Source: Rummagene, which extracts columns of genes from supplementary tables. Genes are given as human symbols even where the study used another organism, and not in the table's order.

Genes (34): ABCF1, AIF1, ATAT1, ATF6B, ATP6V1G2, BAG6, BRD2, C2, C6orf136, CFB, DDX39B, DHX16, DXO, EHMT2, GNL1, GTF2H4, HLA-DQB2, HLA-DRA, HLA-DRB5, NELFE, NEU1, NRM, PPP1R10, PPP1R11, PPT2, PRRC2A, PRRT1, PSMB9, SKIC2, SLC44A4, TAP1, TAP2, TRIM39-RPP21, VARS2
Column: mmc1.pdf-6-Protein

Genes (30): ABCF1, AIF1, ATAT1, ATF6B, BAG6, BRD2, C2, C6orf136, CFB, DDX39B, DHX16, DXO, EHMT2, GTF2H4, HLA-DQB2, HLA-DRB5, NELFE, NEU1, NRM, PPP1R10, PPP1R11, PPT2, PRRC2A, PRRT1, PSMB9, SKIC2, SLC44A4, TAP1, TRIM39-RPP21, VARS2
Column: mmc1.pdf-7-Protein

Paper: PMC12757535
